Source: Rummagene, which extracts columns of genes from supplementary tables. Genes are given as human symbols even where the study used another organism, and not in the table's order.

Genes (1210): A2M, AARSD1, ABCB7, ABCB8, ABCE1, ABCF1, ABHD12, ABHD16A, ABI2, ACAA2, ACACA, ACADL, ACADM, ACAN, ACAT1, ACAT2, ACIN1, ACOT11, ACOX1, ACP1, ACP6, ACSF2, ACSL1, ACSS2, ACTBL2, ACTL6B, ACTN2, ACTR10, ACTR1A, ACY1, ACYP1, ADAM11, ADAP1, ADCYAP1R1, ADH5, ADSS1, ADSS2, AFF4, AFG2A, AGAP1, AGAP2, AGBL4, AGFG1, AGFG2, AGK, AGL, AGO2, AHCYL2, AHNAK, AHSA1, AIFM1, AK5, AKAP10, AKAP13, AKR1B10, AKR7A2, ALB, ALCAM, ALDH1A1, ALDH4A1, ALDH7A1, ALS2, AMIGO1, ANAPC1, ANAPC10, ANAPC16, ANAPC2, ANAPC4, ANAPC5, ANAPC7, ANK3, ANLN, ANP32B, ANXA11, ANXA2, ANXA3, ANXA7, AP1M1, AP3D1, APBA1, APBB1, APEX1, APOE, APP, APPL1, APPL2, ARF1, ARF3, ARF4, ARFGAP1, ARHGAP21, ARHGAP26, ARHGAP35, ARHGAP39, ARHGAP5, ARHGEF18, ARHGEF2, ARHGEF33, ARHGEF7, ARHGEF9, ARIH1, ARMC1, ARMC8, ARR3, ARRB1, ARSB, ASAP2, ASL, ASPH, ASS1, ATCAY, ATE1, ATG7, ATIC, ATL1, ATP1B3, ATP2B4, ATP5F1B, ATP5ME, ATP6V1G2, ATRX, ATXN2, BABAM1, BAG5, BAIAP2, BCAN, BCAS1, BCKDHA, BCL2L13, BCLAF1, BCR, BECN1, BIN1, BIRC6, BLTP3B, BPNT1, BRAF, BRD1, BRINP1, BRSK2, BTBD17, BTBD8, BUB3, BZW1, C1QB, C3, C4A, C4B, CAD, CADM1, CADPS, CADPS2, CALB1, CALM1, CAMK2B, CAMK2D, CAMK2G, CAMK4, CAMKK2, CAP1, CAP2, CAPN1, CARS1, CASKIN1, CAVIN1, CAVIN2, CAVIN3, CCAR2, CCDC177, CCDC92, CCNT1, CCSER2, CD34, CD47, CD81, CD82, CDC16, CDC23, CDC27, CDC50A, CDK5, CDK9, CDKL5, CDKN2A, CDS2, CELF1, CELF2, CELF4, CELF5, CENPF, CENPV, CEP170B, CHD4, CHD5, CHKB, CHL1, CIT, CLASP1, CLASP2, CLEC16A, CLIP2, CLPTM1, CLSTN3, CLTC, CNDP2, CNKSR2, CNN3, CNOT1, CNOT10, CNOT12, CNOT2, CNRIP1, CNTNAP1, CNTNAP2, COBL, COIL, COPA, COPB1, COPB2, COPG1, COPS4, COPS5, CORO7, COTL1, CPEB2, CPEB3, CPEB4, CPNE1, CPSF6, CPT1A, CR1L, CRAT, CRBN, CRKL, CRMP1, CROCC, CRYL1, CSDE1, CSNK1D, CSNK1E, CSNK2A2, CSPG5, CTIF, CTNND1, CTNND2, CTSD, CUL1, CUL2, CUL4A, CUL4B, CUL5, CX3CL1, CYB5B, CYB5R3, CYLD, CYP46A1, CYTH1, CYTH2, DAGLA, DAPK3, DBI, DBT, DCAF1, DCLK1, DCLK2, DDAH1, DDB1, DDHD1, DDHD2, DDX17, DDX19A, DDX21, DDX39B, DDX3X, DDX3Y, DDX42, DDX5, DEK, DGKE, DGKG, DGKH, DHX15, DIP2C, DLAT, DLD, DLG3, DLGAP1, DLGAP3, DLGAP4, DMWD, DNAJA3, DNAJA4, DNAJB2, DNAJC13, DNAJC7, DNM1, DNM1L, DNPEP, DOCK3, DOCK4, DPP10, DPP3, DPP7, DPYSL2, DPYSL3, DPYSL4, DSP, DSTN, DTNA, DYNC1I2, DYNC1LI1, DYNC1LI2, DYNLL1, EEA1, EEF1B2, EEF1D, EFR3B, EHD1, EIF2A, EIF2S1, EIF2S2, EIF3B, EIF3D, EIF3F, EIF3I, EIF3L, EIF4A1, EIF4A2, EIF4A3, EIF4B, EIF4G1, EIF4G3, EIF5, EIF5B, EIPR1, ELAVL4, ELFN2, ELOA, EML2, ENO2, EPHX1, EPHX2, EPM2AIP1, EPN2, EPRS1, EPS15, EPS15L1, ERC2, ERMN, ERP29, ERP44, ETFDH, EWSR1, EXOC5, EXOC6B, EXOC7, EZR, FABP3, FAH, FAM120A, FAM120C, FAM162A, FAM169A, FAM234B, FARP1, FAT1, FBXO2, FBXO22, FGA, FGB, FGG, FIS1, FKBP1A, FLAD1, FMR1, FNBP1, FRY, FSD1, FSD1L, FTH1, FTO, FUBP1, FXR1, FZR1, G3BP1, G3BP2, GAA, GABRB3, GAD1, GAK, GAP43, GAS7, GC, GCDH, GCLC, GDI1, GDI2, GFM1, GGA3, GIMAP8, GIT2, GLB1, GLDC, GLG1, GLO1, GLOD4, GLRX3, GLTP, GLUD1, GLYR1, GMFB, GMPPB, GMPR, GNA13, GNAS, GNAZ, GNL1, GOT1, GOT2, GPM6A, GPR179, GPRIN1, GPSM1, GPX1, GPX4, GRAMD1B, GRHPR, GRIA3, GRIA4, GRID2, GRK2, GRK5, GRK6, GRM2, GRM4, GRN, GSK3A, GSR, GSS, GSTM1, GSTM5, GUCY1A2, GYG1, H1-3, H2AC20, H3-3A, H4C1, HACD3, HACL2, HADH, HADHA, HADHB, HAGH, HARS1, HCN1, HDAC1, HDAC2, HDAC6, HDGF, HECW1, HEPACAM, HGS, HIBCH, HINT1, HIP1R, HMGCS1, HMGN5, HNRNPA2B1, HNRNPA3, HNRNPC, HNRNPF, HNRNPH1, HNRNPH2, HNRNPK, HNRNPL, HNRNPLL, HNRNPM, HNRNPR, HNRNPU, HNRNPUL1, HOMER1, HOOK3, HP1BP3, HPX, HSD17B10, HSD17B11, HSDL1, HSDL2, HSPA1A, HSPA1B, HSPA2, HSPA5, HSPA8, HSPD1, HSPH1, HTRA2, HTT, IARS1, IARS2, IDE, IDH3B, IGH, IGK, ILF2, ILKAP, IMMT, IMPA1, IMPDH2, INF2, INPP4A, IPCEF1, IPO4, IQSEC1, ITGB1, ITPR1, ITPR3, ITSN1, ITSN2, IVD, JPH3, JUP, KALRN, KAT7, KATNAL2, KAZN, KBTBD2, KCNA1, KCNA3, KCNAB2, KDM1A, KHDRBS1, KHDRBS3, KHSRP, KIF2A, KIF2C, KIF3A, KIF5A, KLC2, KNG1, KPNA1, KPNA3, KPNA4, KPNA6, KRI1, KRT10, KRT12, KRT13, KRT14, KRT17, KRT2, KRT31, KRT33B, KRT34, KRT5, KRT6A, KRT6B, KRT73, KRT75, KRT76, KRT77, KRT81, KRT82, KRT85, KSR1, KTN1, KYAT1, KYAT3, L2HGDH, LACTB, LAMA1, LAP3, LARP7, LARS1, LCP1, LDB1, LDB2, LGI2, LHX1, LHX5, LINGO1, LLGL1, LMNA, LMNB1, LMNB2, LMO1, LMO3, LRP1, LRP2, LRPPRC, LRRC47, LRRC7, LSAMP, LTA4H, LUC7L2, LUC7L3, LUZP1, M6PR, MACF1, MACO1, MACROD1, MACROD2, MADD, MAGED1, MAGI1, MAOA, MAOB, MAP1LC3A, MAP1S, MAP2, MAP2K1, MAP2K4, MAP4, MAP4K4, MAP7, MAPK1, MAPK10, MAPK3, MAPK8IP3, MAPKAP1, MAPT, MARCKS, MARK1, MARK2, MARK3, MATR3, MCCC2, ME1, ME2, MECP2, MEGF9, METAP2, MFN2, MGA, MGLL, MINK1, MINPP1, MLC1, MLLT1, MLLT3, MMUT, MOG, MON2, MPRIP, MRI1, MRTFB, MSN, MT2A, MTCL1, MTDH, MTMR9, MTOR, MTPN, MTSS2, MTX1, MYCBP2, MYEF2, MYO9B, NACA, NADK2, NAE1, NAMPT, NANS, NBEA, NCALD, NCAN, NCOA5, NDE1, NDEL1, NDRG3, NDRG4, NDUFAB1, NDUFS1, NECTIN1, NEFM, NEXN, NF1, NFIA, NFIB, NFIC, NFIX, NIF3L1, NINL, NIPSNAP2, NISCH, NLGN3, NLN, NMT1, NMT2, NOP58, NOS1, NPLOC4, NPM1, NPTN, NR5A1, NRBP2, NRXN1, NRXN3, NT5C1A, NT5DC3, NTM, NUCB1, NUCLEOLIN, NUDCD3, NUP93, NXF1, NYAP2, OGDH, OGT, OMG, OSBP, OSBPL7, OSBPL8, OTUD7A, OXSR1, PA2G4, PABPC1, PABPC4, PACS1, PACSIN2, PAFAH1B1, PAIP1, PAK1, PAK3, PANK4, PARK7, PARVA, PATJ, PCBP1, PCBP2, PCCB, PCDH1, PCDH9, PCDHAC2, PCDHB2, PCK2, PCSK2, PCYOX1L, PDE10A, PDE12, PDE1B, PDE1C, PDE2A, PDE4B, PDE4D, PDHX, PDK2, PDK3, PDPR, PDXK, PDXP, PEA15, PEPD, PEX5L, PFAS, PFKFB2, PFKL, PFKM, PFKP, PFN2, PGAM5, PGD, PGK1, PGM2L1, PGM3, PGP, PHACTR1, PHYHIP, PI4KA, PICK1, PIK3C3, PIK3R4, PIP4K2A, PITPNC1, PITPNM1, PITPNM2, PITRM1, PKM, PKP1, PLA2G15, PLCB3, PLCB4, PLCL1, PLD3, PLEC, PLEKHO2, PLPPR2, PLPPR4, PLXNA1, PLXNA4, PLXNB1, PMPCA, PMPCB, POR, PPA1, PPFIA2, PPFIA4, PPIB, PPIG, PPM1A, PPM1B, PPM1E, PPM1G, PPP1CB, PPP1R12A, PPP1R12B, PPP1R12C, PPP1R16B, PPP1R21, PPP2R2A, PPP2R5B, PPP2R5C, PPP3CB, PPP5C, PPP6R1, PPP6R2, PPT1, PRAG1, PRAMEF8, PRDX1, PRDX2, PRDX3, PREP, PRKACA, PRKAR2A, PRKAR2B, PRKCD, PRMT5, PRODH, PROX1, PRP4K, PRPF19, PRPS1, PRPS2, PRRT1, PRRT2, PRRT3, PRUNE2, PRXL2A, PSAP, PSAT1, PSD3, PSMA2, PSMA4, PSMB5, PSMB6, PSMC3, PSMC6, PSMD1, PSMD11, PSMD13, PSMD14, PSMD4, PSMD6, PSPC1, PTBP1, PTBP2, PTBP3, PTEN, PTGDS, PTK2B, PTPN23, PTPRS, PTPRZ1, PUF60, PUM1, PUM2, PURB, PYCR3, QDPR, RAB11FIP5, RAB14, RAB18, RAB1A, RAB1B, RAB21, RAB2A, RAB34, RAB3GAP1, RAB6A, RAB7A, RABEP1, RALGAPA1, RAN, RANBP1, RANBP2, RANBP9, RANGAP1, RAP1GAP, RAP1GAP2, RAPGEF2, RARS1, RASAL2, RASGRF1, RBBP4, RBBP7, RBFOX1, RBFOX2, RBFOX3, RBM14, RBM39, RBMX, RBMXL1, RCC2, RCOR1, RCOR3, RDX, REEP5, REPS2, REXO2, RFTN2, RHOB, RHOT1, RICTOR, RIMS1, RLIM, RNASE4, RNF14, RNF181, RNPEP, RNPS1, ROBO2, ROCK2, RPL10, RPL10L, RPL13, RPL19, RPL24, RPL27A, RPL3, RPL35, RPLP0, RPN2, RPS10, RPS14, RPS26, RPS3, RPS8, RPS9, RPTOR, RRBP1, RTCA, RTCB, RTN1, RTN3, RTN4, RUVBL1, RYR1, RYR2, SACM1L, SAE1, SARS2, SCAMP3, SCAMP5, SCAPER, SCARB2, SCFD1, SCN2A, SCN2B, SDC3, SDC4, SDHA, SEC13, SEC14L2, SEC31A, SELENBP1, SEPHS1, SEPTIN3, SEPTIN4, SEPTIN5, SEPTIN6, SEPTIN7, SEPTIN8, SERBP1, SET, SF1, SF3A1, SF3B2, SF3B3, SFXN3, SFXN5, SH3GL1, SH3KBP1, SHANK3, SHC3, SHISA7, SHMT2, SIK3, SIPA1L1, SKP1, SLC17A6, SLC1A3, SLC1A4, SLC1A6, SLC24A2, SLC25A11, SLC25A12, SLC25A13, SLC25A25, SLC25A4, SLC27A1, SLC2A1, SLC32A1, SLC44A2, SLC7A14, SLC8A1, SMAP1, SMAP2, SMARCB1, SMARCC2, SMARCD1, SMARCE1, SMC3, SMCHD1, SMN1, SMPD1, SMPD3, SMS, SMYD5, SNAP47, SND1, SNPH, SNRNP200, SNRNP70, SNRPB, SNRPN, SNTA1, SNX1, SNX2, SNX27, SNX4, SNX5, SOD1, SOD2, SORL1, SORT1, SPAG9, SPARCL1, SPATA13, SPATS2L, SPECC1, SPECC1L, SPIRE1, SPOCK1, SPR, SPTAN1, SRCIN1, SRGAP1, SRGAP2, SRGAP3, SRPK2, SRPRA, SRRM2, SRRT, SSB, SSBP1, SSBP2, SSBP3, SSBP4, ST13, ST7, STAM, STIM1, STK24, STK39, STMN1, STMN2, STRAP, STX12, STXBP5L, SUCLG2, SUGT1, SUOX, SV2A, SYAP1, SYN1, SYN3, SYNE2, SYP, SYT12, SYT2, TAOK3, TARS1, TARS3, TBCE, TBL1X, TBL1XR1, TBL2, TCEA1, TCEA2, TCEAL5, TCERG1, TDRKH, TENM4, TF, TFG, TFRC, TGM2, THNSL1, THOC3, THOC5, THOP1, THRAP3, THUMPD1, TIAL1, TIMM44, TIMM50, TKT, TLN2, TMEM132B, TMEM163, TMPO, TNS3, TOP2B, TPR, TRAP1, TRAPPC9, TRIM23, TRIM32, TRIM46, TRIP11, TRNT1, TSC1, TSC2, TSG101, TTC7B, TTN, TTR, TUB, TUBA1B, TUBA1C, TUBA4A, TUBA8, TUBAL3, TUBB, TUBB2A, TUBB2B, TUBB4A, TUBB4B, TUBG1, TUBG2, TUFM, TXN, TXNRD1, TXNRD2, U2AF1, U2AF1L4, U2AF2, UBA2, UBA3, UBA5, UBAP2L, UBE2O, UBE2V1, UBE2V2, UBR4, UBXN4, UGGT1, UNC13A, UNC13B, UPF1, UQCRFS1, USP12, USP14, USP4, USP46, USP7, VAC14, VAT1L, VCAM1, VCAN, VPS11, VPS13A, VPS13D, VPS16, VPS26B, VPS36, VPS45, VPS4A, VPS51, VPS52, VTA1, VWA5A, VWA8, WARS1, WDFY3, WDR1, WDR13, WDR20, WDR37, WDR44, WDR47, WDR48, WDR5, WDR77, WDR91, WFS1, WIPI2, WNK2, WRNIP1, XPNPEP1, XPO1, YLPM1, ZBTB7A, ZC3H15, ZFR, ZMYM2, ZNF326, ZNF512, ZNF638, ZYX
Column: EMBJ-42-e112721-s007.xlsx-ALL_regions_and_brain-Unnamed_1
Caption: least five out of six IP‐Pum1 samples, this approach identified 234 putative interactors (Dataset **EV1**)  Dataset EV1  Click here for additional data file

Genes (71): AAMP, ACSL3, ADAM10, AGO2, ANK2, APC, APP, ARF1, ARF3, ARID4B, ATP2A2, ATXN1, CALM1, CALM2, CALM3, CD47, CD81, CDC42SE2, CDC50A, CDK1, CDKN1B, CDS2, CNOT1, CREB1, CTNNB1, DEAF1, E2F3, E2F4, EIF4G2, EPS15, ERLEC1, FKBP1A, FMR1, GAPDH, GNAQ, GSK3B, IDS, ISCU, KIF1B, KLHL24, LAPTM4A, LNPEP, LRRC58, MOV10, NPEPPS, PAFAH1B1, PCNA, PGRMC1, PLAA, PPP1R9B, PTPRS, PUM1, QKI, RAB14, RALGDS, REEP5, RTN3, RTN4, SERINC1, SKP1, SLC1A2, SYT1, TAOK1, TLK1, TMEM41B, TRIO, TTYH3, UBE2A, UBR5, ULK2, YWHAZ
Column: EMBJ-42-e112721-s002.xlsx-Sheet1-Dataset_EV7_All_primer_sequences_used_in_this_study
Caption: Master Mix (Applied Biosystems, #A25743). The oligos used for qPCR are listed in Dataset **EV7**  Dataset EV7  Click here for additional data file

Paper: PMC10233381
